Paper: PMC11412683
Source: Rummagene, which extracts columns of genes from supplementary tables. Genes are given as human symbols even where the study used another organism, and not in the table's order.

Column: ppat.1012541.s001.docx-0-Gene
Genes (15): ATP2A1, BIRC5, CDH1, EPHB3, ESCO2, GAPDH, IGF2, LRR1, MKI67, NR1I3, PBK, PLA2G4E, PROX1, SYT8, UHRF1
